Paper: PMC5334125
Gene lists read by software from the paper's tables and supplementary files (Rummagene). Names were converted to human gene symbols, whatever the organism studied; row order is not kept.

Column: v1.xml-Table_1-Gene
Genes (11): AQP1, SNAI1, NTRK3, NGFR, PTGDS, SNAI2, GAPDH, SOX9, MSX1, KERA, B3GNT7
